Gene lists read by software from the paper's tables and supplementary files (Rummagene). Names were converted to human gene symbols, whatever the organism studied; row order is not kept.

Genes (20): ACER3, C4A, COL12A1, EDRF1, F3, GUCY1A1, HLA-DMB, HOXA9, HSD17B11, JAG1, PDLIM5, PDZRN3, POLB, PROM2, PXDN, SLC7A1, SOX4, STEAP4, TCIM, TMC5
Column: nihms240937.nxml--UP_REGULATED
Caption: gene expression datasets obtained from Pima Indians study32 and from an adipocyte differentiation model (**Table 4**)  Meta-analyses of high BMI associated prostate cancer gene signature comparing gene expression datasets of the Pima Indian abdominal subcutaneous adipocyte (Meta 1 Genes) and adipocyte transformation (Meta 2 Genes) studies. Out of 53 gene expression alterations in the high BMI prostate cancer signature (Table 2), 26 genes matched either to Meta 1 or to Meta 2ANPEPSCD1JAG1INSIG1SOX4C8orF4DHRS8C10orF137SLC7A1F3POLBPHLDA2PAK11P1EBPCOL4A6PTNSC4MOLC3orF14

Genes (11): ACADL, ANTXR2, COL12A1, GUCY1A1, JAG1, MAF, PHLDA2, SCD, SFN, SLC7A1, STEAP4
Column: nihms240937.nxml--Unnamed_0

Genes (20): ACADL, ANTXR2, COL12A1, COL4A6, EBP, F3, GUCY1A1, HSD17B11, INSIG1, JAG1, MAF, MSMO1, PHLDA2, POLB, PTN, SCD, SFN, SLC7A1, SOX4, STEAP4
Column: nihms240937.nxml--Meta_1

Genes (14): ANPEP, COL4A6, EBP, F3, HSD17B11, INSIG1, JAG1, MSMO1, PHLDA2, POLB, PTN, SCD, SLC7A1, SOX4
Column: nihms240937.nxml--High_BMI

Paper: PMC3059752
